Gene lists read by software from the paper's tables and supplementary files (Rummagene). Names were converted to human gene symbols, whatever the organism studied; row order is not kept.

Genes (6): DIO2, MAB21L3, ACKR2, DIO3, CENPX, UBA7
Column: 12916_2023_2864_MOESM1_ESM.docx-7-Risk_category_a; 12916_2023_2864_MOESM1_ESM.docx-11-Risk_category_a
Caption: A three-stage study design was used in the present study (Additional file **1**)  Additional file 1: Appendix 1.0. Study design and subjects. Appendix 2.0. Assessment of risk factors. Appendix 3.0. Definition of GC cases. Table S1. Results of univariate Cox regression analysis in the CKB cohort. Table S2. Results of multivariate Cox regression model and corresponding risk points in sensitivity analysis 1: excluding weak variables in the simplified model. Table S3. Results of multivariate Cox regression model and corresponding risk points in sensitivity analysis 2: integrating lifestyle factors as an index. Table S4. Results of multivariate Cox regression model and corresponding risk points in sensitivity analysis 3: excluding participants who had GC diagnosis within the first year after recruitment. Table S5. Results of multivariate Cox regression model and corresponding risk points in sensitivity analysis 4: excluding participants who had cancer at baseline. Table S6. Results and corresponding risk points in sensitivity analysis 5: competing risk model by considering death as a competing event. Table S7. Risk categories by deciles of the GCRS in the CKB cohort. Table S8. Internal validation of the GCRS in different regions of CKB. Table S9. Harrell’s C-index of the GCRS from ten-fold cross validation in the CKB cohort. Table S10. Risk categories of the GCRS in the Changzhou cohort. Table S11. Risk categories and associated 3-year, 5-year, and 10-year risk of incident GC derived from CKB. Table S12. Risk categories of different gastric lesions in the Yangzhou screening program. Table S13. Performance of the GCRS across different predicted risk cutoffs in the Yangzhou screening program. Table S14. Risk categories of different gastric lesions in the Yangzhou screening program in sensitivity analysis 1: excluding weak variables in the simplified model. Table S15. Risk categories of different gastric lesions in the Yangzhou screening program in sensitivity analysis 2: integrating lifestyle factors as an index. Table S16. Risk categories of different gastric lesions in the Yangzhou screening program in sensitivity analysis 3: excluding participants who had GC diagnosis within the first year after recruitment. Table S17. Risk categories of different gastric lesions in the Yangzhou screening program in sensitivity analysis 4: excluding participants who had cancer at baseline. Table S18. Risk categories of different gastric lesions in the Yangzhou screening program in sensitivity analysis 5: competing risk model. Table S19. The GCRS and corresponding 3-year, 5-year, and 10-year risk of incident GC derived from the CKB cohort. Fig. S1. Study design and eligible participants’ selection procedures in three studies. Fig. S2. The relationship of the GCRS with incident GC risk in the CKB cohort. Fig. S3. The relationship of the GCRS with incident GC risk in the Changzhou cohort. Fig. S4. Calibration and discrimination of the GCRS in sensitivity analysis 1: exc [...]

Paper: PMC10142220
